Paper: PMC12238680 (part 1 of 5)
Gene lists read by software from the paper's tables and supplementary files (Rummagene). Names were converted to human gene symbols, whatever the organism studied; row order is not kept.

Column: CTM2-15-e70388-s001.xlsx-Supp_Table_2-Supplementary_Table_2_CPSF6_protein_interactomes_generated_by_co-IP_and_MS_Related_to_Figure_2B
Genes (685): AAAS, AAR2, AARS2, ABCD1, ABCE1, ABCF3, ABR, ACAA2, ACOT9, ACSF3, ACTB, ADNP, AFG2A, AFG2B, AFG3L2, AGK, AIFM2, AKAP13, ALDH18A1, ALDH3B1, ALG1, ALPP, AMPD2, ANAPC1, ANAPC4, ANAPC5, ANAPC7, ANKFY1, ANKRD17, ANLN, ANP32B, AP1M1, AP2A1, AP2M1, ARCN1, ARHGEF1, ARHGEF2, ARIH2, ARMC6, ARMCX3, ASNS, ASPH, ATAD3B, ATG3, ATXN10, AUP1, BAG2, BAIAP2, BCLAF1, BECN1, BIRC6, BUB1B, C1QBP, C2, CAD, CALU, CBL, CCDC124, CCDC47, CCDC6, CCT6A, CCT8, CDC16, CDC20, CDC23, CDC27, CDIPT, CDK1, CDK11A, CDK5, CHD4, CHEK1, CHORDC1, CHTF18, CIAO1, CKAP4, CLN6, CLPB, CNP, CNTNAP4, COPA, COPB1, COPB2, COPE, COPG1, CPSF1, CPSF6, CPT1A, CRTAP, CSDE1, CSNK2A1, CSRP1, CSRP2, CTNNA1, CTNND1, CTPS1, CTR9, CTTN, CUL4B, CWF19L1, CYC1, DAP3, DARS1, DARS2, DCTN1, DCTN2, DDOST, DDX1, DDX17, DDX21, DDX3X, DDX46, DDX5, DDX60, DDX60L, DHCR24, DHX15, DHX16, DHX30, DHX36, DHX38, DHX9, DIS3, DKC1, DLAT, DMD, DNAJA1, DNAJA2, DNAJA3, DNAJB1, DNAJB11, DNAJB12, DNAJB4, DNAJC13, DNAJC21, DNAJC9, DNMT1, DNPEP, DOCK5, DPM1, DRG1, DUSP12, ECT2, EEA1, EED, EFEMP1, EFTUD2, EGFR, EIF2A, EIF2AK2, EIF2B4, EIF2S1, EIF2S3, EIF3A, EIF3B, EIF3C, EIF3D, EIF3E, EIF3G, EIF3H, EIF3I, EIF3J, EIF3L, EIF3M, EIF4A3, EIF4E2, EIF4G2, EIF5, EIF6, EIPR1, ELP1, ELP3, EMD, ERAL1, ERGIC1, ERGIC2, ERLIN1, ERLIN2, ESYT2, EXD2, EXOC1, EXOC2, EXOC3, EXOC4, FADS1, FAM120A, FAM91A1, FASTKD4, FASTKD5, FBL, FBXL18, FECH, FHL2, FHL3, FLII, FLOT1, FUS, GADD45GIP1, GAPVD1, GBE1, GCN1, GEMIN5, GFPT1, GIGYF2, GLUD1, GNAI3, GNB1, GNE, GNL1, GOLGA2, GOPC, GRWD1, GTPBP10, GYS1, HACD3, HAUS4, HAX1, HDAC1, HDHD5, HDLBP, HECTD1, HIC2, HK2, HNRNPA0, HNRNPC, HNRNPD, HNRNPDL, HNRNPF, HNRNPH1, HNRNPH2, HNRNPR, HNRNPUL1, HSP90AB1, HSPA4L, HSPB1, IARS1, IDH3B, IFIH1, IFIT1, IFRD2, IGF2BP1, IGF2BP2, IGF2BP3, ILF2, ILF3, ILK, IMPDH2, INTS11, INTS3, IPO4, IQGAP3, KARS1, KCMF1, KHDRBS1, KIF23, KLHDC4, KPNA1, KPNA2, KPNA3, KRT19, KRT7, KRT8, LARP1, LARP4, LARS1, LASP1, LGALS3BP, LIMA1, LIMS1, LMAN1, LMNA, LMO7, LONP1, LOX, LPP, LRPPRC, LRRC41, LRRC59, LRRC8A, LRSAM1, LUC7L, LUC7L2, LUC7L3, MACF1, MAGEA1, MAGEB2, MAGED2, MAGT1, MAP2K3, MARS1, MATR3, MBNL1, MCM2, MCM3, MCM5, MCM6, MCM7, MEPCE, METAP1, METTL13, METTL3, MGST3, MID1, MMS19, MOGS, MOV10, MRE11, MRPL1, MRPL15, MRPL19, MRPL2, MRPL22, MRPL24, MRPL28, MRPL3, MRPL37, MRPL38, MRPL39, MRPL4, MRPL44, MRPL45, MRPL46, MRPL47, MRPL9, MRPS15, MRPS2, MRPS22, MRPS23, MRPS26, MRPS27, MRPS30, MRPS34, MRPS35, MRPS5, MRPS7, MRPS9, MSH2, MSH6, MTA3, MTERF3, MTIF2, MYO1B, MYO1C, MYO1E, MYPN, NACA, NAMPT, NAP1L1, NAP1L4, NCAPD2, NCAPG, NCAPH, NCBP1, NCLN, NCOR2, NDUFS1, NDUFS2, NDUFS3, NEK7, NEMF, NHSL3, NIPSNAP2, NMD3, NMT1, NOB1, NONO, NPM1, NSDHL, NSUN2, NUDT21, NUP107, NUP160, NUP98, OAS3, OASL, OPA1, OPLAH, OXA1L, P3H1, PABPC1, PABPC4, PAPSS1, PAPSS2, PARS2, PARVA, PARVB, PC, PCID2, PCSK9, PDCD4, PDHA1, PDHB, PDLIM5, PDLIM7, PDS5A, PEG10, PELO, PES1, PEX6, PFKL, PFKP, PHAX, PHGDH, PHLDA2, PHLDB2, PICALM, PIGT, PIH1D1, PIK3R4, PIP5K1A, PISD, POLA1, POLA2, POLD1, POLR2A, POLR2B, POLR2C, POLR2H, PPP2R1A, PPP6C, PPP6R3, PRIM1, PRIM2, PRKAG1, PRKCI, PRKDC, PRMT5, PRPF31, PRPF8, PSMC1, PSMC5, PSMC6, PSMD5, PTCD3, PTPMT1, PTPN1, PUF60, PXN, PYCR3, QARS1, RAB3GAP1, RAB3GAP2, RACGAP1, RACK1, RANGAP1, RBM14, RBM22, RBM39, RBMX, RCN2, RDH11, RECQL, REPIN1, RFC3, RFC5, RHOF, RIC8A, RICTOR, RIGI, RIN1, RNF40, RNGTT, ROCK1, ROCK2, RPAP3, RPL10, RPL10A, RPL11, RPL12, RPL13, RPL13A, RPL14, RPL15, RPL17, RPL18, RPL18A, RPL19, RPL21, RPL22, RPL23, RPL23A, RPL26, RPL27, RPL28, RPL29, RPL3, RPL32, RPL34, RPL35, RPL36, RPL4, RPL5, RPL6, RPL7, RPL7A, RPL8, RPL9, RPLP0, RPN2, RPS11, RPS13, RPS14, RPS15A, RPS16, RPS17, RPS18, RPS19, RPS2, RPS20, RPS23, RPS24, RPS25, RPS3, RPS3A, RPS4X, RPS5, RPS6, RPS6KA3, RPS7, RPS8, RPS9, RPSA, RPTOR, RTCB, RTRAF, RUVBL1, RUVBL2, SACM1L, SAMD9, SAMHD1, SART3, SBDS, SCD, SCYL1, SDCBP, SDF4, SEC61A1, SERBP1, SERPINH1, SF3B2, SF3B3, SF3B4, SFXN1, SFXN3, SGPL1, SKIC2, SKIC8, SKP2, SLC25A1, SLC25A10, SLC25A11, SLC25A12, SLC25A13, SLC25A19, SLC25A3, SLC25A4, SLC25A40, SLC25A5, SLC25A6, SLC27A2, SMAD2, SMC2, SMC4, SMYD3, SNRNP200, SNRPD1, SNRPD3, SNRPN, SNW1, SNX8, SPAG5, SQOR, SRP68, SRP72, SRPK1, SRRT, SRSF2, SRSF3, SRSF5, SRSF6, SSR1, SSR4, SSRP1, STAT2, STAT3, STK25, STOM, SUCLG1, SUN2, SYNCRIP, TARS2, TBC1D2, TBL2, TCF25, TCOF1, TCP1, TECR, TES, TFB2M, TFIP11, TFRC, THG1L, THRAP3, TIMM44, TIMM50, TMCO1, TMEM33, TMPO, TNFAIP2, TOE1, TOR1AIP1, TRAF2, TRAFD1, TRAM1, TRAP1, TRIM21, TRIM24, TRIM25, TRIM26, TRIM28, TRIM33, TRIM47, TRIM65, TRIP13, TRIP6, TRMT10C, TRMT1L, TSLIG3A, TSLIG3B, TSR1, TTC28, TUBA4A, TUBA4B, TUBAL3, TUBB3, TUBB4B, TUBB6, TUBG1, TUFM, TXLNA, TXLNG, TXNDC5, U2AF1, U2AF2, UBAP2L, UBC, UBR4, UFL1, UHRF1, UPF1, UQCRC2, URB1, URGCP, USP10, VASP, VIM, VIPAS39, VMP1, VN1R5, VPS18, VPS26A, VPS33B, VPS35, VPS4A, VWA8, WDR11, WDR45, WDR77, WDR82, XIAP, XRCC6, YARS2, YBX1, YIF1A, YIPF5, YTHDF2, YWHAB, ZC3H14, ZC3HAV1, ZNF24, ZNF598, ZNF622, ZNF787, ZNFX1, ZYX

Column: CTM2-15-e70388-s001.xlsx-Supp_Table_2-Unnamed_8
Genes (10): CPSF6, EIF2B4, IGF2BP1, KRT8, NUDT21, OASL, PFKP, RPL34, RPS3, TRIM21

Column: CTM2-15-e70388-s001.xlsx-Supp_Table_3-Supplementary_Table_3_IGF2BP2_regulated_APA_genes_by_PAS-seq_Related_to_Figure_4A
Genes (346): ABCC3, ABHD3, ACAT1, ACER3, ACOX3, ACTR2, ACTR8, ADAM10, ADAM17, AFG3L2, AGBL5, AGPAT3, AK2, AKIRIN1, AKTIP, ALDH5A1, ALG14, ANAPC16, ANKLE2, ANKRD10, ANKRD11, ANKS6, ANTXR1, API5, APPL1, ARL13B, ASCC1, ATF1, ATG14, ATL3, ATP6AP2, ATP6V1A, ATPAF1, B3GALNT2, B9D1, BACE1, BAG2, BLCAP, BMAL2, BSG, BUD23, C10orf88, C15orf40, CABIN1, CABLES2, CALU, CAPRIN1, CAPZA1, CARHSP1, CCDC57, CCND1, CCNI, CD44, CD46, CDC50A, CDS2, CELF1, CEP350, CEP57, CIRBP, CLDND1, CNNM2, CNOT11, COBL, COL4A1, CORO1C, CPNE3, CREBL2, CREG2, CRIPT, CSE1L, CUL4B, CYB561, CYP51A1, DAZAP2, DCUN1D1, DDHD2, DDIT4, DDX21, DEK, DENND5B, DIDO1, DNAJC9, DNM1L, DPY19L4, DYRK1A, EEA1, EIF1AD, EIF3J, EMC10, ERCC4, ERGIC1, ERN1, EVC, FAM149B1, FBXO44, FHL2, FNDC3A, FSAF1, FUBP1, FUS, FZD1, G3BP1, G3BP2, GALNT2, GALNT7, GAN, GCC2, GDI2, GFPT1, GHITM, GJC1, GMFB, GNAI3, GNG12, GNL3L, GNS, GOLPH3, GPBP1L1, GPR107, GRPEL1, GRPEL2, GTF2H3, HAUS2, HEBP1, HMGB1, HMGCR, HMGCS1, HNRNPA2B1, HNRNPA3, HNRNPD, HS6ST2, HSP90AA1, HSPA9, HUS1, IGF2BP1, INTS10, INTS6, IPO5, IPO7, IREB2, JAZF1, JTB, KCTD20, KDM1B, KIF1B, KIFC3, KLHL36, KLHL42, KLHL5, KNL1, KPNA4, KRT7, KRT8, LAMC1, LAMP1, LAMP2, LIN7C, LNPEP, LTBP1, LZIC, MAD1L1, MAD2L1, MAGT1, MAK16, MAN2A1, MAP4K4, MAPK14, MARCHF7, MATR3, MBOAT2, ME3, MED13L, MESD, MKRN2, MOSPD2, MPZL1, MPZL3, MRI1, MRNIP, MRPS10, MSH2, MTDH, MTMR12, MTMR9, MUTYH, MYH9, NAA50, NALCN, NAP1L4, NCKAP1, NDUFAF3, NET1, NFYA, NIP7, NOTCH2, NPAS2, NPRL3, NR3C1, NSD2, NUP160, NUP214, NUP58, NUS1, OASL, OAZ1, OBSL1, OGT, OSBPL8, OSMR, OTUD1, PAFAH1B2, PANK3, PAPOLA, PARP14, PCGF5, PDAP1, PDCD4, PDE7A, PDXDC1, PERP, PHF20, PHF8, PINK1, PLAUR, PLEK2, PLS3, PLXDC2, POFUT1, PPARG, PPFIA1, PPME1, PPP1CB, PPP2R1B, PPT1, PRKAA1, PRKAR2A, PRMT2, PRSS23, PSAP, PSMC3IP, PTBP1, PTGFRN, PTP4A1, PTP4A2, PTS, PUM2, RAD52, RAP2B, RBBP4, RECK, RIF1, RIOK3, RND3, RNF11, RNF141, RNF145, RNF213, RO60, ROCK2, RORC, RPRD1B, RRN3, RSF1, RTN4RL2, S100A2, SCD5, SELENOI, SEPTIN2, SERINC1, SF3B1, SF3B6, SFT2D1, SFXN1, SIKE1, SLC23A2, SLC25A12, SLC25A15, SLC30A1, SLC35D1, SLC35F5, SLC44A1, SLC7A2, SLCO3A1, SMAD2, SMAD4, SMIM15, SMUG1, SMURF2, SNX10, SOAT1, SQSTM1, SRP72, SRPK2, SSR1, SSR3, SSX2IP, STAM, STAT5B, STMP1, SUMO3, TAGLN, TBL1XR1, TFRC, TGFBR1, TGFBR3, TGM2, TKT, TM9SF2, TM9SF3, TMED2, TMED4, TMED5, TMEM41B, TMTC3, TMX1, TNRC18, TPM1, TPM4, TRIM44, TRIM7, TRIQK, TSN, TUBB6, TXLNG, TXNDC5, UBE2A, UBE2V2, UBL3, UBXN4, UBXN7, UNKL, USP46, UXS1, VAPB, VMA21, WEE1, WSB2, XPNPEP3, YWHAB, YWHAZ, ZKSCAN1, ZMYND11, ZNF12, ZNF264, ZWINT

Column: CTM2-15-e70388-s001.xlsx-Supp_Table_3-Unnamed_1
Genes (347): ABCC3, ABHD3, ACAT1, ACER3, ACOX3, ACTR2, ACTR8, ADAM10, ADAM17, AFG3L2, AGBL5, AGPAT3, AK2, AKIRIN1, AKTIP, ALDH5A1, ALG14, ANAPC16, ANKLE2, ANKRD10, ANKRD11, ANKS6, ANTXR1, API5, APPL1, ARL13B, ASCC1, ATF1, ATG14, ATL3, ATP6AP2, ATP6V1A, ATPAF1, B3GALNT2, B9D1, BACE1, BAG2, BLCAP, BMAL2, BSG, BUD23, C10orf88, C15orf40, CABIN1, CABLES2, CALU, CAPRIN1, CAPZA1, CARHSP1, CCDC57, CCND1, CCNI, CD44, CD46, CDC50A, CDS2, CELF1, CEP350, CEP57, CIRBP, CLDND1, CNNM2, CNOT11, COBL, COL4A1, CORO1C, CPNE3, CREBL2, CREG2, CRIPT, CSE1L, CUL4B, CYB561, CYP51A1, DAZAP2, DCUN1D1, DDHD2, DDIT4, DDX21, DEK, DENND5B, DIDO1, DNAJC9, DNM1L, DPY19L4, DYRK1A, EEA1, EIF1AD, EIF3J, EMC10, ERCC4, ERGIC1, ERN1, EVC, FAM149B1, FBXO44, FHL2, FNDC3A, FSAF1, FUBP1, FUS, FZD1, G3BP1, G3BP2, GALNT2, GALNT7, GAN, GCC2, GDI2, GFPT1, GHITM, GJC1, GMFB, GNAI3, GNG12, GNL3L, GNS, GOLPH3, GPBP1L1, GPR107, GRPEL1, GRPEL2, GTF2H3, HAUS2, HEBP1, HMGB1, HMGCR, HMGCS1, HNRNPA2B1, HNRNPA3, HNRNPD, HS6ST2, HSP90AA1, HSPA9, HUS1, IGF2BP1, INTS10, INTS6, IPO5, IPO7, IREB2, JAZF1, JTB, KCTD20, KDM1B, KIF1B, KIFC3, KLHL36, KLHL42, KLHL5, KNL1, KPNA4, KRT7, KRT8, LAMC1, LAMP1, LAMP2, LIN7C, LNPEP, LTBP1, LZIC, MAD1L1, MAD2L1, MAGT1, MAK16, MAN2A1, MAP4K4, MAPK14, MARCHF7, MATR3, MBOAT2, ME3, MED13L, MESD, MKRN2, MOSPD2, MPZL1, MPZL3, MRI1, MRNIP, MRPS10, MSH2, MTDH, MTMR12, MTMR9, MUTYH, MYH9, NAA50, NALCN, NAP1L4, NCKAP1, NDUFAF3, NET1, NFYA, NIP7, NOTCH2, NPAS2, NPRL3, NR3C1, NSD2, NUP160, NUP214, NUP58, NUS1, OASL, OAZ1, OBSL1, OGT, OSBPL8, OSMR, OTUD1, PAFAH1B2, PANK3, PAPOLA, PARP14, PCGF5, PDAP1, PDCD4, PDE7A, PDXDC1, PERP, PHF20, PHF8, PINK1, PLAUR, PLEK2, PLS3, PLXDC2, POFUT1, PPARG, PPFIA1, PPME1, PPP1CB, PPP2R1B, PPT1, PRKAA1, PRKAR2A, PRMT2, PRSS23, PSAP, PSMC3IP, PTBP1, PTGFRN, PTP4A1, PTP4A2, PTS, PUM2, RAD52, RAP2B, RBBP4, RECK, RIF1, RIOK3, RND3, RNF11, RNF141, RNF145, RNF213, RO60, ROCK2, RORC, RPRD1B, RRN3, RSF1, RTN4RL2, S100A2, SCD5, SELENOI, SEPTIN2, SERINC1, SF3B1, SF3B6, SFT2D1, SFXN1, SIKE1, SLC23A2, SLC25A12, SLC25A15, SLC30A1, SLC35D1, SLC35F5, SLC44A1, SLC7A2, SLCO3A1, SMAD2, SMAD4, SMIM15, SMUG1, SMURF2, SNX10, SOAT1, SOD2, SQSTM1, SRP72, SRPK2, SSR1, SSR3, SSX2IP, STAM, STAT5B, STMP1, SUMO3, TAGLN, TBL1XR1, TFRC, TGFBR1, TGFBR3, TGM2, TKT, TM9SF2, TM9SF3, TMED2, TMED4, TMED5, TMEM41B, TMTC3, TMX1, TNRC18, TPM1, TPM4, TRIM44, TRIM7, TRIQK, TSN, TUBB6, TXLNG, TXNDC5, UBE2A, UBE2V2, UBL3, UBXN4, UBXN7, UNKL, USP46, UXS1, VAPB, VMA21, WEE1, WSB2, XPNPEP3, YWHAB, YWHAZ, ZKSCAN1, ZMYND11, ZNF12, ZNF264, ZWINT

Column: CTM2-15-e70388-s001.xlsx-Supp_Table_4-Supplementary_Table_4_METTL3_regulated_APA_genes_by_PAS-seq_Related_to_Figure_1E; CTM2-15-e70388-s001.xlsx-Supp_Table_4-Unnamed_1
Genes (258): ABL2, ACER3, AHR, AIDA, AKAP11, ANTXR1, AP1AR, ARHGAP12, ARIH1, ARPC5L, ASPH, ATAD1, ATXN1, BCAT1, BCL9, BNIP2, BPNT2, BTBD3, CADM1, CALU, CAPZA1, CCND1, CD109, CD2AP, CD44, CD46, CDK17, CDK6, CELF1, CKAP2, CLDND1, COL4A1, COX15, CPNE3, CPT1A, CUL4A, CXADR, DCBLD1, DCBLD2, DCUN1D4, DDX21, DENND5B, DIDO1, DMD, DSC2, DST, DYNC1LI2, EEF2K, EIF3J, EML4, ENTPD4, EPB41, ERLIN2, ERMP1, FAM168B, FAM91A1, FAR1, FBXW2, FECH, FNDC3A, FNDC3B, FZD5, G3BP1, G3BP2, GALNT2, GFPT1, GLO1, GLUL, GNAQ, GNL3L, GNPNAT1, GNS, GOLGA3, GOLGA7, GOLGA8A, GOPC, GPATCH2L, GPD1L, GPD2, GPT2, H2AZ2, HIPK1, HMGB3, HMGCS1, HMGN4, HOOK1, HP1BP3, IPO7, ISG20L2, ISOC1, KATNAL1, KDSR, KIF5B, LAMC1, LAMP2, LDHA, LEPROTL1, LIN7C, LMAN1, LRP11, MAN2A1, MAP4K4, MAPK1, MAPK8, MATR3, MBTPS2, ME3, MED13, MEF2A, MICAL2, MOSPD2, MPZL1, MTDH, MTF2, MTHFD2, MTMR12, MTMR4, NAA30, NADK2, NAV2, NDE1, NEDD4, NET1, NPEPPS, NPTX1, NRAS, NT5E, OGT, OSBPL8, OSGIN2, PAFAH1B2, PAK2, PANK3, PAQR5, PBRM1, PCGF5, PCNX1, PDCL, PDE3A, PDS5A, PERP, PFN2, PHF20, PIGK, PIP4K2A, PLAUR, PLEKHA1, PLXDC2, PM20D2, PMP22, PPFIBP1, PPP1CB, PPP2R1B, PRDX3, PRKAR2A, PRMT2, PTP4A1, PUM2, PXDN, QKI, QSER1, RAB14, RAB18, RABGEF1, RAI14, RCC2, RDX, RFC5, RHOBTB2, RHOBTB3, RICTOR, RIF1, RND3, RNF11, RNF38, ROCK2, RSF1, RSL24D1, SCARB2, SCD, SDC1, SDE2, SEC62, SEL1L, SEMA7A, SEPTIN7, SERINC3, SGCB, SHROOM2, SIK2, SIKE1, SKIL, SLC23A2, SLC25A15, SLC25A24, SLC25A36, SLC2A3, SLC35F5, SLC38A1, SLC44A1, SLC7A2, SLC7A5, SMC1A, SMG1, SMUG1, SON, SOWAHC, SPOPL, SPPL3, SREK1, SS18, SSR1, SSR3, STK40, STYX, SYAP1, SYPL1, TBC1D9, TEAD1, TENT4A, TFRC, TGFBR2, TIMP2, TM9SF4, TMBIM6, TMED4, TMED5, TMEM167A, TMEM64, TMEM87B, TMPO, TMX1, TNFAIP8, TNFRSF10B, TNPO1, TOM1L1, TRIM33, TSLIG3B, TULP4, TXNDC9, UBE3C, UBXN4, USP14, VAPA, VAPB, VMA21, VPS26A, WASL, WDR26, WEE1, WNK1, WSB2, YTHDF3, YWHAZ, ZFAND5, ZFR, ZFX, ZSWIM6

Column: CTM2-15-e70388-s001.xlsx-Supp_Table_7-Unnamed_6
Genes (707): ABL2, ACER3, ACOT7, ACSF3, ACSL4, ACYP1, ADARB1, ADGRA3, ADK, ADNP2, AFF1, AFF4, AGAP1, AGFG1, AGO2, AGPAT2, AKAP8, AKAP9, AMMECR1L, ANKHD1, ANKLE2, ANKMY1, ANKRD11, ANKRD17, ANKS1A, ANKS3, ANTXR2, AP1M1, AP3D1, APOLD1, ARAP1, ARFIP1, ARHGAP12, ARHGAP39, ARHGEF28, ARHGEF4, ARHGEF5, ARID1B, ARID4B, ARK2C, ARK2N, ARMC8, ARPP19, ARVCF, ASAP1, ASPH, ASPSCR1, ATE1, ATF7IP2, ATG4B, ATG7, ATL2, ATMIN, ATP11A, ATP13A3, ATP2B1, ATXN2, AVL9, B4GALT1, BACE2, BAHD1, BCAS3, BCL2, BCL3, BCOR, BDNF, BET1L, BICRA, BIRC6, BIVM, BOP1, BRCA1, BRD4, BRD8, BRF1, BROX, BRWD1, BTBD1, C1orf52, C5orf24, CABIN1, CABLES2, CACNA1H, CALN1, CALU, CAMK1D, CAMKK1, CAMKMT, CAPRIN1, CAPZA2, CAPZB, CARS1, CBARP, CBFA2T2, CBX4, CCDC57, CCNF, CCNL1, CCNT2, CDC42BPA, CDK5RAP1, CDKN2B, CELF1, CENPL, CEP170B, CEP72, CHD2, CHD7, CHIC1, CHKA, CHLSN, CHMP6, CIRBP, CLEC16A, CLIP2, CLUH, CMIP, CMTR1, CNN3, CNNM2, CNOT1, COL4A5, COMMD3-BMI1, CORO7-PAM16, COX19, CPEB4, CPNE1, CPNE8, CREB5, CREBL2, CREBZF, CRLF1, CRY1, CSE1L, CSF1, CSNK1A1, CSNK1D, CSTPP1, CTBP1, CTBP2, CTDP1, CTH, CTIF, CTNNB1, CTSF, CUL1, CUX1, CXXC5, DAZAP1, DBNL, DCAF16, DCAF4L1, DCBLD1, DCBLD2, DDR1, DDX17, DDX3X, DEAF1, DENND1A, DENND5A, DGCR8, DGKE, DGKH, DGKZ, DHX40, DICER1, DLG4, DNAH17, DOCK7, DOT1L, DRC4, DSEL, DST, DVL3, DYRK1A, E2F3, EEIG1, EGFR, EHMT1, EIF3A, EIF4G3, ELL, EMC1, EPB41, EPC1, ERBIN, ERCC1, ERGIC1, EVL, EWSR1, EXD3, EXOC3, EXOSC6, EZH2, FAAP100, FAAP20, FADS2, FAM53C, FARP2, FBN1, FBRSL1, FBXL5, FBXO11, FBXO22, FBXO46, FBXW7, FEM1B, FHL1, FLNB, FLVCR1, FNBP1L, FNDC3B, FNIP1, FOXC2, FOXK2, FRMD5, FRMD8, FRS2, FSTL4, FZD8, G3BP1, GAK, GALE, GALNS, GALNT11, GALNT7, GATAD2A, GCN1, GCNT1, GID8, GJC1, GLO1, GLS, GNA11, GOLGA3, GOLGA4, GOLGA8A, GOLM2, GPAT4, GPATCH8, GPC5, GPN2, GPRC5C, GRAMD1B, GRB10, GSE1, GTF2F2, GTF3C4, H2BC15, H6PD, HAPSTR1, HFM1, HIVEP2, HK1, HLA-DMA, HMG20A, HMGA2, HNRNPA2B1, HNRNPDL, HNRNPL, HPCAL1, HR, HSF2, HSPG2, HYAL3, HYCC2, IARS1, ICMT, IFI44, IGF1R, IGF2BP2, IGF2BP3, IGF2R, IL20RB, INAFM2, ING5, INHBA, INPP4A, INPP5E, INTS10, IPO13, IPPK, IQCE, IREB2, IRS2, ISG15, IST1, JAG2, JARID2, JMJD1C, JMY, KAT6B, KATNBL1, KAZALD1, KCNAB2, KCNC4, KCTD2, KDSR, KHDRBS1, KHSRP, KLF13, KLF5, KLHDC10, KLHDC4, KLHL29, KNL1, KRT10, KYAT1, LARP1, LARP4B, LATS2, LGALS3, LIN54, LINS1, LMTK1, LMTK2, LPCAT1, LPIN2, LRMDA, LRP5, LRRC41, LRWD1, LSS, LTBP1, LTBP2, LUC7L, LUC7L2, LYPD3, MACROD1, MAD1L1, MAGEF1, MAGI1, MAMDC4, MAML2, MAPK15, MARCHF4, MARF1, MAST4, MAU2, MB21D2, MBD5, MBNL1, MCTP1, MDN1, MED1, MEF2A, METRNL, METTL15, METTL16, METTL17, MGA, MICAL3, MICALL2, MID1, MIER2, MLLT6, MN1, MOB1A, MOB2, MPRIP, MRM1, MRPS25, MRTFA, MRTFB, MSANTD3, MSL2, MTA1, MTCL2, MTMR9, MYL5, MYO1B, MYO9B, MYPN, N4BP1, NACC2, NASP, NBEA, NCBP3, NCOR2, NDEL1, NDST1, NECTIN3, NEDD4L, NEK6, NFATC1, NFIC, NFKBIA, NGDN, NIPBL, NISCH, NKRF, NLRC5, NOTCH1, NPAS2, NR2F6, NR3C1, NRBP2, NSD2, NUDCD3, NUP153, NUP210, OBSCN, OCIAD1, OGDH, OSBPL1A, OSBPL3, OSBPL5, OTUB1, PACS2, PAFAH1B1, PALD1, PAPOLA, PARG, PARN, PCF11, PCGF5, PDE10A, PDE3A, PDLIM5, PDPK1, PDXK, PEPD, PFKFB3, PFKFB4, PGP, PGS1, PHC3, PHETA1, PHF20L1, PHF23, PIAS1, PIAS2, PICALM, PIEZO1, PIGG, PIK3CB, PIK3R4, PIP4K2B, PIP5K1C, PITPNA, PITRM1, PLAGL2, PLCB3, PLD1, PLEKHG3, PLOD1, PLPP2, PLXNA1, PNN, PNRC1, POFUT2, POLA1, POM121C, PPFIA1, PPP1R37, PPP2R2D, PPP4R2, PPP6C, PRKAR1B, PRKCA, PRMT2IP, PRPF31, PRPF40A, PRR12, PRRC2C, PRSS12, PSME4, PSMG2, PTAR1, PTEN, PTPRE, PUM2, PURA, PURB, PWWP2B, QRICH1, QRICH2, QSER1, QSOX2, RAB18, RAB2B, RAB7A, RAB9A, RANBP3, RARS2, RBBP6, RBM48, RDX, RELCH, REV3L, REXO1, RHBDF1, RHBDF2, RHEB, RHPN1, RICTOR, RIF1, RIMKLB, RITA1, RNF103-CHMP3, ROCK2, ROR2, RPS6KA5, RPS6KC1, RPS9, RPSA, RPTOR, RPUSD3, RREB1, RSBN1L, RSRP1, RTL6, RTN4R, RUNX1, RXRA, SACK1G, SACK1H, SAP18, SAP30, SBNO1, SBNO2, SCX, SCYL2, SEPTIN9, SERTAD2, SETX, SF3A3, SGCE, SH3BP4, SH3RF3, SH3TC1, SHPK, SIPA1L3, SLC11A2, SLC12A7, SLC19A1, SLC25A37, SLC31A1, SLC35A3, SLC37A4, SLC38A2, SLC45A3, SLC4A1AP, SLC4A7, SLC6A6, SLC7A6, SLC9A3, SLC9D1, SLCO4A1, SLIT2, SLX9, SMAD3, SMAD6, SMPD4, SMURF2, SMYD3, SND1, SNRNP48, SNX27, SOCS5, SON, SORCS2, SP3, SPEN, SPHK2, SPINDOC, SPIRE2, SPOCK1, SRGAP2, SRP14, SRPK2, SRSF10, SRSF5, SSB, SSBP3, SSBP4, ST3GAL2, ST3GAL4, STAG2, STARD7, STK4, STMN3, STRADA, SUGP2, SVIL, SYNJ2, SYT12, TAB3, TADA2B, TANC2, TBC1D16, TBC1D8, TBCD, TBL1X, TBL1XR1, TBX1, TCEA2, TCERG1, TCF12, TCF3, TENT4A, TENT5B, TEX30, TFDP2, TFRC, TIMM22, TINCR, TLK1, TMCO1, TMEM18, TMEM38B, TMUB1, TNFRSF13C, TNK2, TNRC18, TP53BP1, TPRG1L, TRAF3, TRAF4, TRAPPC12, TRIM33, TRIO, TRIP11, TRMT61A, TSC22D1, TSC22D2, TSHZ1, TSHZ2, TSKU, TSNARE1, TSPAN4, TTC1, TTC17, TTLL11, TUBGCP6, TVP23C, TXNRD2, UBAP2, UBAP2L, UBE2D2, UBE2K, UBE2Q1, UBL4A, UBQLN2, ULK1, UNKL, UPF2, URB2, URI1, USP12, USP21, UTP18, UVSSA, VAC14, VAV2, VCF1, VEZT, VGLL4, VPS53, VSIG8, WDR18, WDR20, WDR27, WDR33, WDR37, WDR4, WWOX, XIAP, YIPF6, YLPM1, YTHDF1, YTHDF3, YWHAZ, YY1AP1, ZBED4, ZBED8L, ZBTB1, ZBTB10, ZBTB20, ZBTB34, ZBTB7B, ZC3H3, ZC3H4, ZC3HAV1, ZEB1, ZFAND3, ZFAND5, ZFHX3, ZFPM1, ZKSCAN8, ZMIZ1, ZMYND11, ZNF195, ZNF219, ZNF234, ZNF275, ZNF281, ZNF316, ZNF451, ZNF519, ZNF644, ZNF655, ZNF746, ZNF75A, ZNF787, ZNHIT6, ZXDC

Column: CTM2-15-e70388-s001.xlsx-Supp_Table_7-Unnamed_7
Genes (710): ABL2, ACER3, ACOT7, ACSF3, ACSL4, ACYP1, ADARB1, ADGRA3, ADK, ADNP2, AFF1, AFF4, AGAP1, AGFG1, AGO2, AGPAT2, AKAP8, AKAP9, AMMECR1L, ANKHD1, ANKLE2, ANKMY1, ANKRD11, ANKRD17, ANKS1A, ANKS3, ANTXR2, AP1M1, AP3D1, APOLD1, ARAP1, ARFIP1, ARHGAP12, ARHGAP39, ARHGEF28, ARHGEF4, ARHGEF5, ARID1B, ARID4B, ARK2C, ARK2N, ARMC8, ARPP19, ARVCF, ASAP1, ASPH, ASPSCR1, ATE1, ATF7IP2, ATG4B, ATG7, ATL2, ATMIN, ATP11A, ATP13A3, ATP2B1, ATXN2, AVL9, B4GALT1, BACE2, BAHD1, BCAS3, BCL2, BCL3, BCOR, BDNF, BET1L, BICRA, BIRC6, BIVM, BOP1, BRCA1, BRD4, BRD8, BRF1, BROX, BRWD1, BTBD1, C1orf52, C5orf24, CABIN1, CABLES2, CACNA1H, CALN1, CALU, CAMK1D, CAMKK1, CAMKMT, CAPRIN1, CAPZA2, CAPZB, CARS1, CBARP, CBFA2T2, CBX4, CCDC57, CCNF, CCNL1, CCNT2, CDC42BPA, CDK5RAP1, CDKN2B, CELF1, CENPL, CEP170B, CEP72, CHD2, CHD7, CHIC1, CHKA, CHLSN, CHMP6, CIRBP, CLEC16A, CLIP2, CLUH, CMIP, CMTR1, CNN3, CNNM2, CNOT1, COL4A5, COMMD3-BMI1, CORO7-PAM16, COX19, CPEB4, CPNE1, CPNE8, CREB5, CREBL2, CREBZF, CRLF1, CRY1, CSE1L, CSF1, CSNK1A1, CSNK1D, CSTPP1, CTBP1, CTBP2, CTDP1, CTH, CTIF, CTNNB1, CTSF, CUL1, CUX1, CXXC5, DAZAP1, DBNL, DCAF16, DCAF4L1, DCBLD1, DCBLD2, DDR1, DDX17, DDX3X, DEAF1, DENND1A, DENND5A, DGCR8, DGKE, DGKH, DGKZ, DHX40, DICER1, DLG4, DNAH17, DOCK7, DOT1L, DRC4, DSEL, DST, DVL3, DYRK1A, E2F3, EEIG1, EGFR, EHMT1, EIF3A, EIF4G3, ELL, EMC1, EPB41, EPC1, ERBIN, ERCC1, ERGIC1, EVL, EWSR1, EXD3, EXOC3, EXOSC6, EZH2, FAAP100, FAAP20, FADS2, FAM53C, FARP2, FBN1, FBRSL1, FBXL5, FBXO11, FBXO22, FBXO46, FBXW7, FEM1B, FHL1, FLNB, FLVCR1, FNBP1L, FNDC3B, FNIP1, FOXC2, FOXK2, FRMD5, FRMD8, FRS2, FSTL4, FZD8, G3BP1, GAK, GALE, GALNS, GALNT11, GALNT7, GATAD2A, GCN1, GCNT1, GID8, GJC1, GLO1, GLS, GNA11, GOLGA3, GOLGA4, GOLGA8A, GOLM2, GPAT4, GPATCH8, GPC5, GPN2, GPRC5C, GRAMD1B, GRB10, GSE1, GTF2F2, GTF3C4, H2BC15, H6PD, HAPSTR1, HFM1, HIVEP2, HK1, HLA-DMA, HMG20A, HMGA2, HNRNPA2B1, HNRNPDL, HNRNPL, HPCAL1, HR, HSF2, HSPG2, HYAL3, HYCC2, IARS1, ICMT, IFI44, IGF1R, IGF2BP2, IGF2BP3, IGF2R, IL20RB, INAFM2, ING5, INHBA, INPP4A, INPP5E, INTS10, IPO13, IPPK, IQCE, IREB2, IRS2, ISG15, IST1, JAG2, JARID2, JMJD1C, JMY, KAT6B, KATNBL1, KAZALD1, KCNAB2, KCNC4, KCTD2, KDSR, KHDRBS1, KHSRP, KLF13, KLF5, KLHDC10, KLHDC4, KLHL29, KNL1, KRT10, KYAT1, LARP1, LARP4B, LATS2, LGALS3, LIN54, LINS1, LMTK1, LMTK2, LPCAT1, LPIN2, LRMDA, LRP5, LRRC41, LRWD1, LSS, LTBP1, LTBP2, LUC7L, LUC7L2, LYPD3, MACROD1, MAD1L1, MAGEF1, MAGI1, MAMDC4, MAML2, MAPK15, MARCHF4, MARF1, MAST4, MATR3, MAU2, MB21D2, MBD5, MBNL1, MCTP1, MDN1, MED1, MEF2A, METRNL, METTL15, METTL16, METTL17, MGA, MICAL3, MICALL2, MID1, MIER2, MLLT6, MN1, MOB1A, MOB2, MPRIP, MRM1, MRPS25, MRTFA, MRTFB, MSANTD3, MSL2, MTA1, MTCL2, MTMR9, MYL5, MYO1B, MYO9B, MYPN, N4BP1, NACC2, NASP, NBEA, NBL1, NCBP3, NCOR2, NDEL1, NDST1, NECTIN3, NEDD4L, NEK6, NFATC1, NFIC, NFKBIA, NGDN, NIPBL, NISCH, NKRF, NLRC5, NOTCH1, NPAS2, NR2F6, NR3C1, NRBP2, NSD2, NUDCD3, NUP153, NUP210, OBSCN, OCIAD1, OGDH, OSBPL1A, OSBPL3, OSBPL5, OTUB1, PACS2, PAFAH1B1, PALD1, PAPOLA, PARG, PARN, PCF11, PCGF5, PDE10A, PDE3A, PDLIM5, PDPK1, PDXK, PEPD, PFKFB3, PFKFB4, PGP, PGS1, PHC3, PHETA1, PHF20L1, PHF23, PIAS1, PIAS2, PICALM, PIEZO1, PIGG, PIK3CB, PIK3R4, PIP4K2B, PIP5K1C, PITPNA, PITRM1, PLAGL2, PLCB3, PLD1, PLEKHG3, PLOD1, PLPP2, PLXNA1, PNN, PNRC1, POFUT2, POLA1, POM121C, PPFIA1, PPP1R37, PPP2R2D, PPP4R2, PPP6C, PRKAR1B, PRKCA, PRMT2IP, PRPF31, PRPF40A, PRR12, PRRC2C, PRSS12, PSME4, PSMG2, PTAR1, PTEN, PTPRE, PUM2, PURA, PURB, PWWP2B, QRICH1, QRICH2, QSER1, QSOX2, RAB18, RAB2B, RAB7A, RAB9A, RANBP3, RARS2, RBBP6, RBM48, RDX, RELCH, REV3L, REXO1, RHBDF1, RHBDF2, RHEB, RHPN1, RICTOR, RIF1, RIMKLB, RITA1, RNF103-CHMP3, ROCK2, ROR2, RPS6KA5, RPS6KC1, RPS9, RPSA, RPTOR, RPUSD3, RREB1, RSBN1L, RSRP1, RTL6, RTN4R, RUNX1, RXRA, SACK1G, SACK1H, SAP18, SAP30, SBNO1, SBNO2, SCX, SCYL2, SEPTIN9, SERTAD2, SETX, SF3A3, SGCE, SH3BP4, SH3RF3, SH3TC1, SHPK, SIPA1L3, SLC11A2, SLC12A7, SLC19A1, SLC25A37, SLC31A1, SLC35A3, SLC37A4, SLC38A2, SLC45A3, SLC4A1AP, SLC4A7, SLC6A6, SLC7A6, SLC9A3, SLC9D1, SLCO4A1, SLIT2, SLX9, SMAD3, SMAD6, SMPD4, SMURF2, SMYD3, SND1, SNRNP48, SNX27, SOCS5, SOD2, SON, SORCS2, SP3, SPEN, SPHK2, SPINDOC, SPIRE2, SPOCK1, SRGAP2, SRP14, SRPK2, SRSF10, SRSF5, SSB, SSBP3, SSBP4, ST3GAL2, ST3GAL4, STAG2, STARD7, STK4, STMN3, STRADA, SUGP2, SVIL, SYNJ2, SYT12, TAB3, TADA2B, TANC2, TBC1D16, TBC1D8, TBCD, TBL1X, TBL1XR1, TBX1, TCEA2, TCERG1, TCF12, TCF3, TENT4A, TENT5B, TEX30, TFDP2, TFRC, TIMM22, TINCR, TLK1, TMCO1, TMEM18, TMEM38B, TMUB1, TNFRSF13C, TNK2, TNRC18, TP53BP1, TPRG1L, TRAF3, TRAF4, TRAPPC12, TRIM33, TRIO, TRIP11, TRMT61A, TSC22D1, TSC22D2, TSHZ1, TSHZ2, TSKU, TSNARE1, TSPAN4, TTC1, TTC17, TTLL11, TUBGCP6, TVP23C, TXNRD2, UBAP2, UBAP2L, UBE2D2, UBE2K, UBE2Q1, UBL4A, UBQLN2, ULK1, UNKL, UPF2, URB2, URI1, USP12, USP21, UTP18, UVSSA, VAC14, VAV2, VCF1, VEZT, VGLL4, VPS53, VSIG8, WDR18, WDR20, WDR27, WDR33, WDR37, WDR4, WWOX, XIAP, YIPF6, YLPM1, YTHDF1, YTHDF3, YWHAZ, YY1AP1, ZBED4, ZBED8L, ZBTB1, ZBTB10, ZBTB20, ZBTB34, ZBTB7B, ZC3H3, ZC3H4, ZC3HAV1, ZEB1, ZFAND3, ZFAND5, ZFHX3, ZFPM1, ZKSCAN8, ZMIZ1, ZMYND11, ZNF195, ZNF219, ZNF234, ZNF275, ZNF281, ZNF316, ZNF451, ZNF519, ZNF644, ZNF655, ZNF746, ZNF75A, ZNF787, ZNHIT6, ZXDC
